Paper: PMC10656351
Gene lists read by software from the paper's tables and supplementary files (Rummagene). Names were converted to human gene symbols, whatever the organism studied; row order is not kept.

Column: LSA-2023-02253_TableS1.xls-Sheet1-Supplementary_Table_S1_Matrix_representing_the_differential_co-expression_network_of_early_estrogen_response
Genes (117): ABAT, ABHD2, ADCY9, ADD3, AFF1, AMFR, ANXA9, AR, ARL3, ASB13, BAG1, BCL2, BHLHE40, BLVRB, CA12, CALB2, CBFA2T3, CCND1, CELSR1, CELSR2, CHPT1, CLDN7, CLIC3, CXCL12, CYP26B1, DEPTOR, DHRS2, DYNLT3, ELOVL5, FARP1, FASN, FKBP4, FLNB, FOXC1, GAB2, GFRA1, HR, IGF1R, IGFBP4, IL17RB, IL6ST, ISG20L2, ITPK1, JAK2, KCNK15, KCNK5, KDM4B, KLK10, KRT18, KRT19, LAD1, LRIG1, MAPT, MAST4, MED13L, MICB, MLPH, MREG, MSMB, MUC1, MYBBP1A, MYBL1, MYC, MYOF, NAV2, NHERF1, NPY1R, NRIP1, NXT1, OLFML3, P2RY2, PAPSS2, PEX11A, PGR, PMAIP1, PODXL, PRSS23, RAB17, RAB31, RARA, RASGRP1, RBBP8, RET, RPS6KA2, RRP12, SCARB1, SCNN1A, SEMA3B, SH3BP5, SIAH2, SLC16A1, SLC1A1, SLC1A4, SLC22A5, SLC2A1, SLC37A1, SLC39A6, SLC7A2, SLC7A5, SNX24, SULT2B1, SVIL, SYBU, TBC1D30, TFAP2C, TFF1, TFF3, TGIF2, THSD4, TJP3, TMPRSS3, TSKU, TUBB2B, UGCG, UNC119, WFS1, XBP1
